Paper: PMC12670082
Gene lists read by software from the paper's tables and supplementary files (Rummagene). Names were converted to human gene symbols, whatever the organism studied; row order is not kept.

Column: cd-25-0271_tables_s1-s11_suppst1.xlsx-S4_-_Oligonucleotides-Gene
Genes (5): NUP98, CHUK, TRIM21, HCFC2, IKBKG

Column: cd-25-0271_tables_s1-s11_suppst1.xlsx-S6_-_TRIM21_A_base_editor-Gene; cd-25-0271_tables_s1-s11_suppst1.xlsx-S7_-_TRIM21_C_base_editor-Gene
Genes (31): PAF1, UTP14A, PSMB1, TUBGCP6, AHCY, HEATR1, XRN2, CDCA8, NELFCD, UTP20, TLN1, GCN1, TBL3, MDN1, TRIM21, DDX42, RFC3, UBR4, SF3B3, BDP1, CNOT3, NOP2, POLE2, HSPA9, DHX38, MMS19, DYNC1H1, ATRX, KARS1, RBM19, MRPL9

Column: cd-25-0271_figure_s3_suppsf3.pdf-1-Unnamed_2
Genes (8): ATXN7L3B, ADAMTS15, IER5L, RAP2B, ZCCHC3, RTL10, IER5, FZD7

Column: cd-25-0271_figure_s3_suppsf3.pdf-1-Unnamed_3
Genes (12): BIRC3, CCN1, ID1, ARL4C, ITPRIPL2, ARRDC3, CD83, NUAK2, ADAMTS15, ICAM1, CCN2, PLAU

Column: cd-25-0271_figure_s7_suppsf7.pdf-1-NUP98
Genes (6): MDM2, MCL1, NUP98, MYC, GLE1, NUP35

Column: cd-25-0271_figure_s11_suppsf11.pdf-2-NUP214
Genes (5): NUP35, MDM2, GLE1, NUP98, MYC

Column: cd-25-0271_figure_s11_suppsf11.pdf-2-NUP98
Genes (5): MCL1, GLE1, NUP98, MYC, NUP35
